Gene lists read by software from the paper's tables and supplementary files (Rummagene). Names were converted to human gene symbols, whatever the organism studied; row order is not kept.

Genes (262): FARSA, ICA1L, TUBA1A, ELK1, TPD52, KIF17, SRD5A3, PIGX, PDCD7, IFT81, ZMIZ1, OGG1, CLN6, FTH1, PIK3C2A, TIPE2, ATP1B2, NAXE, HAUS3, UTRN, AKAP6, PSPH, VWA8, CLDND2, BCAT1, SEC31A, GNG4, HARS2, SPTAN1, ZDHHC22, KAZN, DPM2, POLR3C, SRP14, POLA2, CHST9, DHRS1, TRADD, TCEANC, MED13L, MOAP1, ZFP36, CFI, TMEFF1, STYXL1, XPO7, AHCYL2, VMAC, NFATC3, ST8SIA1, MYO6, SCGB1C1, SIDT2, EGFR, TFDP2, VAX2, PLEKHO2, SUCLG2, CCDC180, METTL23, TBCEL, BRK1, VHL, HMGA2, LHFPL6, TXNDC9, CTSC, GOLM2, TPM3, ATN1, FAM89B, TNFSF12, PLGRKT, RAB31, SF3A2, DIP2C, CUL2, GNPTG, CLDN12, EEF1AKMT2, TPT1, UBE2Q2, BAZ2B, RASSF7, PPRC1, APLP2, CKLF, DCUN1D4, TXNL4A, PDZRN4, CRELD1, AP2A2, TBC1D5, ADAP2, TYSND1, USP12, HEXIM1, HMGB2, TMEM219, PLCD3, ADSL, ANP32B, EEF1AKMT3, ZNF772, SELENOH, SLC25A13, CLASRP, SRGAP2B, CHID1, GPC5, NSUN4, CTBS, BMAL2, RPS19, BPTF, MAML2, MGAT5, RAB23, RASSF4, GPRASP3, SLC6A8, COQ8B, CIRBP, HDAC8, SGCB, TAOK1, TNFSF13, FRMD4A, IFRD1, LMO1, LCAT, APEH, BRPF3, TTYH3, KCNQ1, CLN5, R3HDM2, ZYX, ELMO1, EXT2, VPS45, MRPS28, HACL1, SRP72, TYW2, DUS4L, C15orf61, TRMT6, FXN, FBXO7, SDK1, RAB4B, TRIM2, MANBAL, PIRT, VAMP1, TIGAR, PDCD6IP, SP100, COG5, ELAVL2, SMG5, ACCS, PPP1R9A, GPX7, GKAP1, TJAP1, TMEM107, TRIM52, GTF3C2, ECD, ZNF572, TMEM116, TMX2, HSPE1, HBS1L, EPN2, TRIM66, GTF2F1, UQCR11, PAK4, KIF1B, STK38, CCDC32, ATF7, MRPL18, AKAP8L, B4GALNT3, STAU1, ANKRD52, RIPPLY2, TCF7L1, SRP9, SASH1, EXOC3, EIF3K, CCDC146, MRPS10, BCKDK, CCDC15, PRKAA1, DBX2, UBE2D2, ZNF606, DENR, IGSF5, RFPL1, KLHL23, DPP6, GABRE, TNFSF12-TNFSF13, MSANTD3-TMEFF1, TOM1L2, LARP4, ZNF501, EAF2, SDHAF2, PCDH15, RNF8, MAP3K2, CADM4, ITCH, NPL, DNM2, PCMT1, TIMM23B, MAGI1, EMC3, CORO1C, NFYA, SMIM26, DHPS, CDK17, NDUFV3, DUSP2, MYCBP2, AZGP1, CBL, SLCO1B3, RAF1, ZNF197, ADGRV1, XRCC1, DAND5, CTNNBIP1, MED8, ERGIC1, ANO2, KMT2C, C14orf132, TOMM40, EZH1, TTLL11, CFAP20DC, NUPR2, CSGALNACT2, PBXIP1, ZNRD2, SRGAP3, FKBP1A, ACAD8, TCN2
Column: 13073_2015_167_MOESM4_ESM.xlsx-SOAPfuse_-_gliomas-up_gene

Genes (250): NPM2, ALDH6A1, COLQ, P2RX4, SYCE2, ASPH, TTC33, GJC3, LMBRD1, AMZ2, CCR10, SRGAP2C, CITED1, DEK, SBF2, KCNC2, VHL, KDR, HEXIM2, STIM1, PLGRKT, FIBCD1, TMEM120A, MND1, CTNND1, SUPT20H, ALDH8A1, CYB5R4, SYMPK, SSB, GLB1L3, MTCL3, KAT8, PIP5KL1, PSPH, NFKBIB, RAB38, KLF12, BCAN, ATP7B, SCNM1, RNF123, FBXO22, MRPL14, CADPS, RNF139, AP1M2, CDK14, DPP7, PTPRT, KIF1B, PKNOX1, TXNDC2, MDM2, FAAH, NFIX, MBD3, PHF3, ACTN4, VN1R1, APOE, WDSUB1, SCUBE2, AKAP8, SENP6, RABGGTA, TJP2, CHGB, SERP2, PFKP, TMEM178B, TSPAN18, TEX12, CNTN1, TAOK2, PMVK, SCD5, MAEA, AOAH, RPL24, ZNF22, NUMBL, TNS1, ARPC4, ASAH2, TAGLN, CLSTN1, PLSCR3, FIP1L1, SCEL, B3GNT9, B4GALNT1, GNS, RPL26L1, ELOVL1, CIMAP1A, PLA2G15, SELPLG, RACK1, MOB4, DHX9, DEAF1, TCF7L1, GABRA3, MAP2K5, NDUFV1, AGPAT4, SLC37A2, SDCBP2, AMH, KIF27, NUDT17, EXT2, HTT, C19orf18, CDC42EP2, ZNF428, MPV17, LYG1, UBAP1L, PTPA, FAM53B, GNG5, BET1, CPAP, CLPSL1, ATXN7L1, IL17RA, KIF15, CMTM1, SPATA45, RHOBTB3, PEA15, ARPC4-TTLL3, ACTR3B, NELL2, GPRC5A, PTMS, RIC3, ASTL, SSU72, FRY, ZNF595, KIAA0825, EPHX1, RADIL, TBC1D5, SLCO1B3, RAP1B, PSMB10, NOLC1, KMT2C, CNOT2, SRGAP2, P4HA1, RAB9A, CLASP2, GRIP1, ATP6V1B1, ATXN3, PLEKHO1, ACAT2, ETHE1, KIAA0408, NEMP1, CBX3, TUBAL3, CADM1, BCAP29, SAXO4, MFSD11, CD79A, GPD2, EIF3J, RNF135, SHISAL2A, SQLE, NEFH, TMEM238L, FOXP2, TADA2A, GUCA1B, CLIP1, EHBP1L1, HNRNPM, SET, DTD1, SPAG6, PSPN, AIFM2, SVIL, CAV3, PAQR6, LSMEM1, ZMAT2, MAP2, SLC15A2, CCDC62, EGLN2, DDOST, ANKRD13B, PTPRG, DENND5B, EIF3L, CHMP2B, PLET1, CXXC5, SGSM3, MPDU1, NRCAM, CAVIN4, VAMP2, CALML4, CLOCK, KAZN, MAT1A, AQP4, BNIPL, CAPS, NCKAP5L, ADAR, NDUFA12, CNTNAP2, ARL9, FAM174C, EAF1, SKI, PCP4, DYNLRB1, SRC, NOL6, PRRT3, FHOD3, HSPBP1, RNFT2, PAK2, TECTA, ANKDD1A, AGAP6, MBD6, BMAL2, FBXO2, TPTE2, AADAT, SLC35E4, ETFB, CS, TAC3, ATP1B2, BRK1
Column: 13073_2015_167_MOESM4_ESM.xlsx-SOAPfuse_-_gliomas-dw_gene

Genes (453): DCUN1D4, ZNF587, SEC31A, ZMAT4, ATP6V1B1, SPG21, LRRC56, ARMCX5, MGAT5, PAICS, DHPS, SLCO1B3-SLCO1B7, CCDC91, AGAP4, CDK7, PAQR6, RAB3C, CNTN1, LRRFIP2, DDX27, MED13L, ATP1B2, NOMO1, GGCT, ST8SIA1, SH3D19, TTLL12, RTEL1, SREBF2, COX15, SGCD, TTC28, AMY1B, EWSR1, RASL12, TCF7L1, ATXN7L1, CNTNAP2, SLC6A8, B4GALNT1, MAD1L1, ZSCAN25, HMGA2, MUCL1, LARP1, TUBB2B, KRABD2, HSP90AB1, CTNNBIP1, CHST7, FOXJ1, FAM193A, AP1M2, MAP1LC3B2, YEATS4, AGAP2, CLOCK, FRG1, AVPR1A, PPP1R9A, PCDH9, IFT81, ACTR3B, PPIL1, KCNJ10, RNFT2, SLC25A26, SGCG, CTTN, PPP6R1, MTG1, TAFAZZIN, CFAP20DC, TUBA1A, CDK17, EED, NGRN, LNX1, EIF2B1, ZMIZ1, SLC2A3, SENP6, SRGAP2B, KDM5A, MRPS10, ATF7, FAM78B, URI1, KCNA6, PDCD10, IDI1, TRMT6, KCNN4, PHPT1, PAPLN, METTL21A, ZNF248, OS9, ZNF91, DPP7, CADPS, LMO1, GATD3, ZNF195, ZFP36, GSE1, SEC31B, FAM90A1, AGPAT4, PABIR3, LMOD1, FXN, C2CD5, NCKAP5, GFAP, ABLIM1, GBP7, COL2A1, GOLM1, ERICH1, NMU, TIGAR, ABCC8, HRH2, KMT2E, CARTPT, BMAL1, DCPS, CBL, OR4N2, PTPRS, DAND5, CD81, RFPL1, GRIK5, ZNF738, LTF, GRIP1, FABP5, FABP7, PRKAR1B, ITPA, DHX32, VHL, MDN1, NCOA3, APBB2, UBB, PTPRZ1, DLG5, GLB1, CPLANE1, CHL1, PDE4DIP, PLGRKT, CDK11B, MED1, ZNF197, RAF1, AGTRAP, CIMAP1D, PSAP, CSMD1, AUTS2, ADGRV1, CYRIB, CADPS2, KIF1B, ACYP2, VAT1, BTBD8, EIF3K, TFPI, OGDH, OBSL1, FARSA, HHIPL1, PSMB10, DENND5B, HAUS3, ZNF544, SLC6A9, GOSR1, CRACD, VPS29, CARD11, HSP90AA1, SEC61G, VAMP1, ANK2, TBC1D22B, MRNIP, VAV2, SLC71A2, GPRASP2, NFYA, TDRP, RPL27A, CPNE5, NSF, CRTAC1, SRGAP1, CLASRP, TRIM44, GHITM, DCLK1, CALR, RABGGTA, HFM1, FOXP2, WLS, MBOAT2, SV2C, RRM1, NEK5, AHCYL2, FBXO21, ABTB2, WDR89, NCOR1, PARL, SRD5A3, AKAP13, MRPL37, ADGRF5, CCND2, OBP2B, HLA-A, NUP107, UTY, ZNF548, CTC1, COG3, MYO16, LSP1, B3GLCT, RIN2, OPHN1, USP49, SMG5, FAM163B, GET1, SPIN1, SBNO1, METTL25B, ELFN1, LCA5, R3HDM2, CBX5, RNF187, CTBS, ITPR1, TAOK2, BET1L, ROCK2, APP, CRKL, ANAPC1, SLPI, RFX3, DEAF1, TSPAN9, CYLD, ZNF680, COMMD3, RPS3A, FRY, ALDH6A1, SPAG6, DIPK1A, IFITM2, EBLN1, RPLP1, BAZ2A, RNF8, ADSL, MCRS1, MANBAL, ZBTB17, PPEF2, ADGRL3, CHID1, RPL13A, NAV2, TJAP1, BRPF3, SIDT2, GABRB3, PPP1R3F, EIF3J, TIMM10, NALF1, XPO7, BCAT1, RWDD3, NOMO3, CST3, BCKDK, TSPAN31, RITA1, INVS, TAOK1, SBF2, CLU, NAIP, YBEY, RND2, TRIM66, AZGP1, DHX35, ATG4C, KDM5C, CPSF3, ARHGAP21, MAPK8, C6orf47, LIN52, AQP7, ERICH2, CPA4, DCTN4, DPP6, BMPR1A, COL4A2, NFKBIB, HYDIN, CRYL1, B4GALNT3, U2SURP, SKIC3, SERF1B, KIT, DPP9, ZNF772, ZNF814, SH3BGRL2, BAZ2B, SRGAP3, TFDP2, MAP3K2, AP2A2, EDEM2, STYXL1, SERF1A, ATP7A, TMEM165, ELK1, EGFR, ATXN1, IGSF9B, ZNF438, NETO1, ZBTB11, FRMD4A, TBPL2, NPIPB2, ATF1, MRPS28, AGAP9, VPS45, CNOT2, P4HA1, PTCHD4, PACS2, TPT1, TLR2, NFATC3, BRK1, ZBTB6, FTCDNL1, ABCC9, MAP3K12, FIBCD1, PAQR7, TAF1D, RASSF7, ERCC6L2, NAXE, NUBPL, ILRUN, NDRG4, MRPL23, CTXN2, SEC16A, DNAAF5, TET3, LHFPL6, TPCN2, ANO2, DYNLRB1, SPACA6, IFT122, RASSF4, GADD45GIP1, ZNF652, TTC39B, KCNQ1, JCAD, ALG12, AMZ2, SEMA4D, EPM2A, XPA, LRRC37A, KLF15, SNX10, EXOC3, NECTIN2, CRYAB, TSN, TCF4, CCDC50, SUMF2, RAB4B, CACNG4, KLRC1, PARP4, STX6, SLC25A13, ZNF106, SPECC1, TM9SF2, ETNK1, RIC3, CD320, MLLT3, CYP2R1, CIITA, TPM3, TMEM182, MYO1A, ZNF530, AMDHD1, ELAVL2, ATOX1, FHL2, DNER, CASC3, CISD2, COL8A1, MTO1, KYAT3, RTCB, KMT2C, DNAJC3, PHRF1, ABHD16A, ABCC4, RALA, MSN, C1QTNF1, TOM1L2, RNF135
Column: 13073_2015_167_MOESM4_ESM.xlsx-deFuse_-_gliomas-gene1

Genes (347): ZMAT3, SCUBE2, WDR11, TAC3, AMY2B, CHID1, NCBP1, CNTNAP2, RPL24, NPIPA7, CHPF, MYO16, GRAMD1B, ADAR, GFAP, UTY, ZDHHC4, GPRC5A, LYPD5, SLC9A7, FAM187A, TBC1D5, PXDC1, HFM1, PLA2G15, GPATCH4, LRRC37A, DNAJC25-GNG10, CEP68, CMSS1, PAQR6, CAV3, LILRB4, DENND5B, CCNB1, KCNJ10, NAA35, AP2A2, MLLT3, KDR, MIA, SNTG1, WDSUB1, CD81, ASNS, LCA5, KIT, ZNF814, MYEF2, DEAF1, DEXI, UBQLN4, WNT8B, C21orf58, ZNF664, FMO5, NMU, IQGAP2, MYO1A, KCNN3, ROPN1B, ZFAND2A, NUMB, ANKS1A, PPP1R3F, FRS2, ACOXL, NAV2, ACP7, AKAP6, RGPD8, ARHGAP22, LMBRD1, SCART1, CD9, DAND5, FAM81B, CANT1, PARP15, CARD11, STIM1, RHOBTB3, TIMM23B, SLCO5A1, SLC51B, ATG4C, RNF4, HYDIN, CPA5, RNF157, FRY, USH1C, CACNG1, ZBED4, KCNC2, SERINC1, CHMP2B, GCNT1, SULF2, PCGF5, DRAXIN, KMT2C, R3HDM2, KIAA0825, LY6G5C, MED24, TMEM219, CEP135, ABTB2, CCM2, CYP2F1, FBXO2, PAICS, ETNK1, DNTT, POLR2J2, GNG5B, EEF2KMT, MSN, RPL39, JCAD, TSPAN31, GSE1, PLA2G6, MCTP1, GYS2, SCD5, SGSM3, NAV3, ADGRF5, TMEM120A, DHRS1, LCAT, ZNF417, EGFR, ELK3, BRK1, PDE3B, SLC6A20, CYP3A5, SBF2, ACTR3C, GABRA3, APBA1, OBP2A, ZNF587, FIP1L1, ZIC1, SYT1, TCF7L1, SH3D19, NPIPB6, GNG5, L3MBTL4, SMPDL3A, ACYP2, ERVMER34-1, POT1, PARP8, CADM1, CLOCK, EFCAB6, FCGR1A, VN1R1, FRMPD2, MATN4, FBXL5, PSPC1, HLA-B, ANKS1B, AADAT, ZSCAN22, NFYC, ACTN4, LANCL2, PKP4, CSGALNACT2, CLSTN1, ATP6V1C1, RIC3, COL1A2, MYO6, LPAR1, HRAS, CCDC91, SRGAP3, NR4A2, PCBD2, PDCD6, GJC3, SMIM3, SMG5, ZNF574, MED13L, CNTN1, EYA1, DCTN2, TSFM, ANKRD13B, CD320, WDR37, NECAP2, MBNL2, FBXO25, ZEB1, HNRNPA3, COL4A1, OR6C2, TJP2, WBP11, ZNF22, RGPD2, TFEC, CISD2, GADD45GIP1, DRC10, NPM2, XPR1, NAIP, TMEM117, VHL, ADCY1, SLC4A11, SYN3, PTPRZ1, SOX5, GPC6, ST3GAL4, SUCLG2, PDGFRA, NEB, RASL10A, B4GALNT4, RAB13, PIP4K2A, SMN1, CLPSL1, DPP7, NFIA, GPRASP3, KCNH3, RILPL2, SRGAP2B, BRCA1, GBP4, SRC, ECD, TATDN1, CD99, TMEM178B, LNX1, GOLGA7B, MUCL1, DNAAF19, TSLIG2, TUB, PPAT, PPP6R1, PLET1, SPAG6, TYW1, SKI, EIF2S3B, ABCC4, NDUFA12, RNFT2, DDX55, SMTNL1, NALF1, EDNRB, COL4A2, ANO3, GUCA1B, PFKP, STEAP1B, SMAD2, PNMA8B, PLGRKT, OTOP1, ZNF134, MBL2, SH3BGR, PIK3C2A, ENTPD7, B4GALNT1, SYCE2, PAK4, RPH3A, GRIP1, MAP6D1, BAG6, PSMG4, ITCH, BMAL1, ADAP2, CREB5, ACRV1, PLEKHO1, SYMPK, MAT1A, RND2, NOMO3, PTPRT, KIF1B, TMEM144, UNC45B, C1GALT1, EDF1, PDE4DIP, VAX2, GOSR1, PDZRN4, HSPBP1, EVI5, TTLL11, NUBPL, PDE4D, RAPGEFL1, FLNB, CD36, CDK11A, ASPH, MON2, HTT, TAAR2, PID1, DTNBP1, ERICH2, MET, ACER2, MARCHF9, CHGB, SPEN, ZBTB26, ANKDD1A, TTLL12, COMMD3, OR4A16, SUMF2, GOLM2, ATP8A2, TAGLN, SH3BGRL2, SLC35E3, KAT8, CCDC144A, SERP2
Column: 13073_2015_167_MOESM4_ESM.xlsx-deFuse_-_gliomas-gene2

Genes (454): TMEM165, MRPS28, ZBTB11, RASL12, PPP1R9A, MRPS10, RAB3C, KDM5A, PAPLN, PABIR3, IFITM2, ITPR1, AGAP2, FRY, RPLP1, EDEM2, ATG4C, PARL, ACYP2, AKR1C8, AMDHD1, ZNF438, WLS, JCAD, SH3D19, CDK7, SUMF2, TPT1, CLOCK, ZMIZ1, IFT81, ITPA, NMU, NCOR1, TSPAN9, PSMB10, HLA-A, LMOD1, CASC3, ZNF548, SEC61G, AQP7, RWDD3, NSF, RND2, COMMD3, YBEY, TIMM10, PRKAR1B, GRIP1, DEAF1, XPA, ZNF680, CHID1, LNX1, FABP5, CYRIB, CD81, METTL21A, CADPS2, SBF2, NOMO1, SEMA4D, HRH2, OR4N2, GOSR1, EBLN1, SV2C, NFKBIB, COL2A1, SERF1B, ZNF530, ARHGAP21, GSE1, PTPRS, FRG1, CRYL1, ZNF106, SH3BGRL2, VAV2, PAQR6, RFPL1, AMZ2, ABCC9, SNX10, IDI1, ST8SIA1, XPO7, DPP6, USP49, MRPL37, GGCT, PACS2, LARP1, ADGRL3, KLRC1, DNAAF5, RPS3A, SERF1A, CST3, LRRFIP2, ZBTB17, RIC3, MBOAT2, MRNIP, CTXN2, FAM90A1, OS9, EXOC3, SGCD, SPECC1, TJAP1, DDX27, HMGA2, B4GALNT1, CACNG4, CCDC91, SPIN1, CCDC50, CPLANE1, PARP4, PAICS, SPACA6, RPSA2, OBSL1, EPM2A, COL4A2, SBNO1, NAV2, DCPS, TUBB2B, HSP90AA1, EGLN2, HYDIN, ADSL, TLR2, CRKL, TRIM44, TAF1D, ELAVL2, RITA1, CYP2R1, PAQR7, DHX32, RNF187, BMPR1A, AGAP4, C1QTNF1, GABRB3, ZNF197, AZGP1, EIF3K, ZNF248, KIT, RTEL1, TFPI, BTBD8, GATD3, DENND5B, PDE4DIP, DIPK1A, LHFPL6, FOXP2, ROCK2, PPIL1, ILRUN, IFT122, OPHN1, ALDH6A1, METTL25B, GFAP, TSTD3P, TAOK2, ATF7, TIGAR, TTLL12, CHL1, SPG21, ZNF738, AKAP13, ATOX1, TM9SF2, C2CD5, TOM1L2, SRD5A3, EWSR1, NCKAP5, BAZ2A, BRPF3, SLC25A13, CARTPT, MAP3K2, OBP2B, PSAP, CFAP20DC, VPS29, FBXO21, ZNF195, ATP6V1B1, CRACD, TPM3, SGCG, STX6, EIF3J, UBB, ABCC8, ZMAT4, TBPL2, COL8A1, TCF7L1, KCNA6, VAMP1, CADPS, LSP1, BET1L, RABGGTA, AGPAT4, GOLM1, CPNE5, CALR, MED13L, RASSF7, CDK11B, CPA4, DYNLRB1, ABLIM1, PCDH9, RAB4B, NEK5, BCAT1, CTNNBIP1, SEC31A, SREBF2, GBP7, KCNN4, COX15, TTC39B, UTY, C6orf47, VAT1, COG3, RPL13A, CYLD, MSN, NALF1, DAND5, SENP6, AMY1B, NDRG4, BAZ2B, TAOK1, SMG5, FHL2, MAPK8, CIMAP1D, KMT2E, DPP7, AHCYL2, HSP90AB1, STYXL1, CDK17, CBX5, MYO1A, MRPL23, ABHD16A, RNFT2, OGDH, INVS, TTC28, BRK1, ALG12, MDN1, FARSA, SLC25A26, ANAPC1, ABTB2, NDUFA7, RAF1, CRYAB, ELK1, TUBA1A, ATF1, PLGRKT, FXN, ARMCX5, ATXN7L1, CNTNAP2, GRIK5, PPP6R1, AVPR1A, CNOT2, CBL, FOXJ1, IGSF9B, VPS45, RIN2, SLC6A8, CRTAC1, EGFR, LRRC56, URI1, SLC71A2, MAD1L1, LTF, LIN52, BMAL1, WDR89, ZNF544, RNF135, MYO16, SRGAP3, GHITM, KCNJ10, NAIP, NECTIN2, ZNF652, BCKDK, TDRP, SRGAP2B, YEATS4, TPCN2, PPP1R3F, FAM193A, ETNK1, MED1, FAM78B, NAXE, RTCB, KCNQ1, HAUS3, ZSCAN25, CCND2, TFDP2, ZBTB6, RALA, SIDT2, KRABD2, MANBAL, ATP7A, ZNF814, DCUN1D4, NGRN, KMT2C, ABCC4, CNTN1, ZFP36, KDM5C, DHPS, ADGRV1, DCLK1, ZNF772, TSN, NETO1, NFYA, TRIM66, TRMT6, PPEF2, TMEM182, PHPT1, RPL27A, SEC31B, P4HA1, ERCC6L2, U2SURP, CPSF3, ATXN1, MTG1, DCTN4, APBB2, VHL, NCOA3, CSMD1, ZNF91, CTC1, NOMO3, ACTR3B, FIBCD1, PTCHD4, ANO2, MUCL1, NFATC3, EIF2B1, TBC1D22B, TSPAN31, ELFN1, FABP7, GET1, FRMD4A, B3GLCT, LRRC37A, MTO1, CHST7, SLC6A9, HHIPL1, SRGAP2, KLF15, ZNF587, NUBPL, CLU, MGAT5, RFX3, DPP9, LCA5, RRM1, DHX35, CLASRP, R3HDM2, DNAJC3, NUP107, ADGRF5, SLPI, CARD11, PDCD10, CTTN, CD320, AUTS2, MT-ND2, HFM1, GLB1, FAM163B, MT-ATP6, SRGAP1, CISD2, PHRF1, APP, CTBS, SLC2A3, DNER, KIF1B, DLG5, LMO1, B4GALNT3, KYAT3, EED, SEC16A, CIITA, ERICH1, MLLT3, ATP1B2, MAP3K12, RASSF4, GPRASP2, GADD45GIP1, PTPRZ1, MCRS1, SKIC3, RNF8, TCF4, ANK2, AGTRAP, AP1M2, AP2A2, TET3, SPAG6
Column: 13073_2015_167_MOESM4_ESM.xlsx-deFuse_-_gliomas-gene_name1

Genes (355): WDSUB1, DEXI, MSN, RASL10A, CHMP2B, GPATCH4, TCF7L1, CMSS1, MIA, TIMM23B, DAND5, CD320, ZIC1, MCTP1, SPAG6, TSFM, RGPD8, SRGAP2, KIAA0825, DNTT, SMG5, CNTN1, ROPN1B, ZNF8, NECAP2, ABCC4, PDGFRA, ANKDD1A, FCGR1A, PAK4, ACTN4, ANO3, SMPDL3A, MUCL1, ZNF22, SLC51B, TFEC, RIC3, ZNF814, EDF1, ZNF587, TSPAN31, GFAP, DHRS1, AGAP4, OTOP1, MED13L, RGPD2, PFKP, CSGALNACT2, TATDN1, PMS2, TTLL12, FMO5, NAV3, ACOXL, SLC6A20, PDE3B, NDUFA7, SLC9A7, C1GALT1, PDE4D, MYO6, SUMF2, CHGB, HLA-B, CCDC91, CLSTN1, PCGF5, B4GALNT1, SGSM3, JCAD, CCDC39, SYT1, LMBRD1, KCNJ10, RAPGEFL1, PCBD2, NPM2, GRIP1, PLA2G6, CPA5, AMY2B, IQGAP2, SULF2, GADD45GIP1, RILPL2, HNRNPA3, KDR, PNMA8B, SH3BGR, CISD2, HRAS, EVI5, ECD, TJP2, STIM1, ENTPD7, GOSR1, HSPBP1, PID1, COL4A1, HTT, ACER2, ZNF417, MATN4, SLC35E3, TMEM120A, NAV2, XPR1, GJC3, COMMD3, TYW1, RND2, TMEM144, ZNF574, TMEM117, GUCA1B, KCNN3, SERINC1, LCA5, FBXL5, SLCO5A1, KIT, CCNB1, ACYP2, USH1C, FRY, TAC3, CLOCK, CEP68, FLNB, GPRC5A, AKAP6, ERVMER34-1, ADCY1, SMAD2, KCNC2, ANKS1A, NAIP, KMT2C, CYP2F1, GOLGA7B, DPP7, CD99, MED24, CARD11, ASPH, ANKS1B, PAQR6, PARP8, NOMO3, NALF1, RHOBTB3, GBP4, ACRV1, C21orf58, OBP2A, FIP1L1, PIP4K2A, ZDHHC4, PPP1R3F, PKP4, MBNL2, FAM81B, GSE1, ST3GAL4, SH3BGRL2, HYDIN, CREB5, SUCLG2, CLPSL1, DDX55, PLEKHO1, NFYC, PTPRT, LCAT, ZBED4, BAG6, SPEN, EDNRB, CD9, TTLL11, OR6C2, R3HDM2, SBF2, UNC45B, ZMAT3, SCUBE2, NEB, PPAT, PARP15, NDUFA12, ZNF664, KAT8, MAP6D1, CDK11A, SYN3, EYA1, AP2A2, COL1A2, SOX5, RNF157, AADAT, DNAAF19, SYCE2, B4GALNT4, NR4A2, STEAP1B, DRC10, UBQLN4, ANKRD13B, GABRA3, TADA2A, HFM1, FBXO2, DENND5B, MT-ND6, TUB, ETNK1, SLC4A11, ATP6V1C1, TBC1D5, RNF4, CCDC144A, NCBP1, NUMB, TMEM219, ATP8A2, MT-ND5, RAB13, GNG5, EGFR, RPH3A, LANCL2, GRAMD1B, FAM187A, FRMPD2, SYMPK, OR4A16, FBXO25, TSLIG2, EFCAB6, POT1, CCM2, ZSCAN22, NCOR2, SH3D19, MYO16, SNTG1, ADAP2, UTY, MET, ATG4C, LPAR1, SKI, CADM1, CYP3A5, PIK3C2A, WBP11, CHPF, RPL24, ZBTB26, PLA2G15, DRAXIN, PLGRKT, NAA35, MBL2, KCNH3, SRC, PTPRZ1, ELK3, VAX2, DNAJC25-GNG10, NMU, BRCA1, WNT8B, CNTNAP2, WDR11, PSMG4, MT-ND1, ZNF134, ADAR, CD36, AKR1C8, GYS2, VN1R1, ITCH, PDCD6, PDE4DIP, GOLM2, GNG5B, PLET1, CACNG1, SMIM3, SMN1, ZNF595, DEAF1, FRS2, BRK1, GPC6, CANT1, LILRB4, BMAL1, EIF2S3B, ADGRF5, KIF1B, PSPC1, LYPD5, ZFAND2A, L3MBTL4, CEP135, VHL, SERP2, ZEB1, GCNT1, GPRASP3, TAGLN, SMTNL1, RPL39, WDR37, SRGAP2B, CD81, NUBPL, NFIA, ASNS, ACTR3C, LNX1, PDZRN4, MYO1A, POLR2J2, ABTB2, EEF2KMT, ARHGAP22, TMEM178B, DTNBP1, MLLT3, TAAR2, DCTN2, CHID1, SRGAP3, COL4A2, RNFT2, MON2, MYEF2, SCD5, LY6G5C, PAICS, CAV3, LRRC37A, MAT1A, PXDC1, PPP6R1, APBA1, BTBD8
Column: 13073_2015_167_MOESM4_ESM.xlsx-deFuse_-_gliomas-gene_name2

Genes (190): CCM2, DCLK1, TTLL11, BRPF3, SLC6A8, CD151, VEGFA, PRPF3, KMT2E, EGFR, COL2A1, KRABD4, GRIN3B, SLC1A2, KCNQ1, CALM1, SPARC, CRYL1, TRMT6, MUCL1, TBC1D5, FOXP2, SYT1, SV2C, PPP6R1, KMT2C, DCUN1D4, SCD, DHX35, PCDHGA2, PSAP, LHFPL6, LRP1, CBL, ISY1-RAB43, FRMD4A, ELK1, MDM2, LAP3, CLASRP, SACS, ELAVL2, PCDHGA4, RIC8A, FAM78B, ETNK1, OS9, FAM174B, MRPS28, ROCK2, KIF1B, PES1, LILRB4, MRPL3, STEAP1B, BAZ2B, ZNF197, CLU, SPIN1, SEC61G, STAB1, ZNF195, PARP4, CD81, VIM, KIAA0825, ADGRG1, NALF1, CRYAB, ITM2C, ATN1, NAV2, ZNF367, ANKRD52, PPIG, ATP5F1B, KDM5B, CCND2, KIT, PPP3CA, ST7, URI1, CBY1, DHPS, PAK4, RPL5, AGAP2, DGKH, SRR, PRKAR1B, CUL2, CDK17, DNAJC3, CBX5, MBP, ARL6IP1, EGR1, TIGAR, MBOAT2, TFDP2, PEF1, SRD5A3, CSGALNACT2, AHCYL2, TMBIM6, SIAH2, AP2A2, GPR162, IGSF5, NAXE, BAZ2A, GFAP, ZMIZ1, MFAP3, APOE, RASSF7, SUDS3, LRRN1, XPR1, TCF7L1, RPL30, CHI3L1, MYO1A, ACTB, ATP2B4, MEIS3, RPS21, ERH, FIP1L1, NECTIN2, PRPF38A, FAM227B, MYO6, SRRM2, ACO2, ATP1B1, CTSD, SREBF2, SOX5, BCAT1, TPST1, R3HDM2, ARID1A, AMZ2, VHL, C2CD5, JCAD, CRACD, CLVS1, TPT1, PTMS, IKBKB, RETREG1, COMMD3-BMI1, RNH1, CHID1, TMEM117, ATP1B2, SELENOT, MAP3K2, FMNL2, HMGA2, RBMS3, B4GALNT3, TAF15, LARP4, PEA15, ASH1L, TPM3, CD44, YEATS4, MRPL51, EEF2, LNX1, TRIM66, CORO1C, TRIM44, FRS2, ANO2, MGAT5, PTPRT, ATXN1, DNM1L, BET1L, TSSC4, RPL10, PLGRKT, CCDC91, SCUBE2, MED13L
Column: 13073_2015_167_MOESM4_ESM.xlsx-TopHatFusion_-_gliomas-MAP3K2

Genes (194): GNS, C3, CNTN1, MRPL14, TMEM50B, SBF2, BRAF, QSOX1, R3HDM2, CS, SCUBE2, ENSA, FBXO2, SUMF1, NR2F1, STIM1, CLU, SSU72, WDSUB1, APOE, PTGDS, COX7C, COL4A2, TCF7L1, IGFBP5, PSME2, HPF1, TMEM230, SPAG6, PFKP, MMD2, RNFT2, ATG4C, IFT81, AADAT, RFX3, KDR, AP1M2, AGPAT4, IFT122, PDCD10, PCP4, NT5DC2, MARCKSL1, H2AZ2, MAP3K4, EFCAB6, GGCT, ATXN2L, SPARC, SKI, MCRIP1, TMEM259, GALNT10, HMGA2, CHMP2B, RPL8, SYMPK, CHCHD3, DENND5B, STX6, ATP2B4, IQGAP2, MAT1A, PLP1, DHX9, NFKBIB, TEX12, ABCC4, MINDY3, DDX23, EGFR, LPAR1, GFRA2, TSR1, ACTB, CD74, HNRNPA2B1, CTC1, CCDC91, POLR2L, DCTN2, FRY, RMP64, ADAR, NCAM1, FIP1L1, KIF1B, CHGB, LNX1, ANKS1B, COL4A1, BRK1, NDUFA12, AQP4, ASPH, ATP1A2, MED12L, OGDH, BMAL1, BAZ2A, CDK4, VAV2, CAMK2N1, KIAA0825, DEAF1, RILPL2, PPP1R42, B4GALNT1, NCAPD2, TSFM, POLR3H, OR6C2, PLET1, MICALL2, FNTA, NSA2, CD81, SNTG1, GLUL, TMEM178B, GABRA3, MDM4, ABTB2, G2E3, DIPK1A, MBP, LMBRD1, HSP90AB1, FH, HSPBP1, GFAP, CHI3L1, NMU, FAM107A, DDX27, SLC6A20, CCDC39, LTF, TMEM98, FTL, ITM2C, SPPL2A, GPRC5A, MED13L, GRIP1, CTTNBP2, MLLT3, KCNC2, ALDOC, WBP11, ZEB1, TFEC, CANX, ST7, SERP2, SPARCL1, SENP6, SAP30, SYT1, IDH1, CD44, P2RX4, ATP8A2, AGO2, PCDHGA8, NME7, RAP1B, CCT5, BAALC, SSB, CRYAB, LANCL2, NAP1L1, SRGAP3, ANKH, GAPDH, NUDC, DNASE1L1, B2M, PLGRKT, AUTS2, LENG8, TPD52, INTS10, EIF2S3B, CLPSL1, CYRIB, RIC8A, EGR1, ZNF674, FIBCD1, CLOCK, ACOXL
Column: 13073_2015_167_MOESM4_ESM.xlsx-TopHatFusion_-_gliomas-RHOBTB3

Paper: PMC4445815 (part 2 of 2)
